Source: Rummagene, which extracts columns of genes from supplementary tables. Genes are given as human symbols even where the study used another organism, and not in the table's order.

Genes (7): CCN2, CEBPA, CEBPB, COL1A1, KLF4, MED23, TCEAL1
Column: 41419_2025_7595_MOESM1_ESM.pdf-0-Unnamed_0

Genes (17): ATP5F1A, CKM, LDHA, MAP7D1, MYH1, MYH2, MYH4, MYH8, MYL1, MYL11, NDUFA5, PARK7, PGK1, PKM, SLC25A4, SRL, TNNT3
Column: 41419_2025_7595_MOESM1_ESM.pdf-2-GeneName

Paper: PMC11977210
